Gene lists read by software from the paper's tables and supplementary files (Rummagene). Names were converted to human gene symbols, whatever the organism studied; row order is not kept.

Genes (11): MMP10, CCL2, IL10, CCL7, DNER, NR3C2, CCL19, CP, IL6, LIF, IL2
Column: medi-104-e43880-s001.docx-0-LIST_OF_ABBREVIATIONS

Paper: PMC12459525
